Paper: PMC7397514
Gene lists read by software from the paper's tables and supplementary files (Rummagene). Names were converted to human gene symbols, whatever the organism studied; row order is not kept.

Column: mmc1.docx-2-Unnamed_0
Caption: Multimedia component 1
Genes (167): A1BG, ABI3BP, AEBP1, AHSG, ALDOA, ALDOC, AMBP, ANXA1, ANXA11, ANXA2, ANXA4, ANXA5, ANXA6, APOA1, APOA4, APOC1, APOD, APOE, APOH, ARPC4, ARX, ASPN, AZGP1, BLVRB, C1QA, C1QB, C1QC, C1S, C2, C6orf58, CAPG, CBR1, CD109, CD44, CD47, CD55, CD59, CD9, CFB, CHAD, CILP, CILP2, CLIC1, CNTD1, COMP, CPNE3, CRYAB, DCN, DOT1L, ECM2, EDIL3, EEF2, EFEMP1, EHD2, ERVMER34-1, FAM3B, FBLN1, FBLN7, FBN1, FBXO2, FHL1, FMOD, FN1, FNDC1, FRZB, FSCN1, GANAB, GDF10, GPX3, GREM1, GSTP1, H1-0, H1-10, HNRNPK, HNRNPM, HRG, HSPB1, HTRA1, IGFBP5, IGFBP6, IGK, ITIH1, ITIH2, ITIH4, ITIH5, ITIH6, KMT2D, KNG1, LAMC1, LBP, LDHA, LDHB, LMNA, LOXL3, LRP1, LTBP2, LUM, MATN2, MFAP2, MFGE8, MGP, MIA, MMP2, MMP3, MSH2, MXRA5, MYADM, MYL6, MYO1C, MYOC, NKRF, OAF, OMD, ORM1, OTP, P4HB, PDIA3, PDIA6, PEBP1, PGK1, PGM1, PGS1, PJA1, PPIA, PPIB, PPIC, PPM1M, PRB4, PRDX1, PRDX2, PRDX6, PRELP, PRG4, PRR12, PRSS3, PTGDS, PTMS, QSOX1, RAN, RHOA, RRAS, RRP1, SCN2A, SELENOP, SERPINA1, SERPINA3, SERPINF1, SLC1A4, SLC25A6, SMOC1, SMOC2, SPAG1, SRPX2, SULF2, THBS3, THBS4, THRB, TIMP1, TIMP2, TIMP3, TKT, TNXB, UBA1, VCAN, VWA1, XPNPEP1, ZFHX3
